Source: Rummagene, which extracts columns of genes from supplementary tables. Genes are given as human symbols even where the study used another organism, and not in the table's order.

Genes (41): FXN, ATOX1, CES1, GFER, CIAPIN1, PAG1, MAVS, METAP2, PPP1R2, ACP5, SIRT2, CD69, APBB1IP, SSC5D, PPIB, FURIN, USP8, LAT2, PRKAR1A, COMT, RRM2B, C2, DAB2, RTN4R, NADK, CASP8, DPY30, MPI, KRT18, CORO1A, PLAT, AHCY, CDC37, TYMP, RARRES2, ERBIN, GUSB, LDLR, MSRA, PRCP, SELP
Column: v1.xml-Table_2-Gene_name

Genes (40): HSPA1A, INHBC, FABP5, SCGB3A2, GLOD4, ITGA5, PLA2G4A, PSME1, DARS1, NFATC1, MVK, SIGLEC1, CCL19, NUDC, PDLIM7, MPIG6B, ENO1, EGLN1, DAG1, TRIM21, WWP2, PLA2G10, EIF4G1, CLEC1B, SRC, CRADD, PPP1R9B, FKBP4, TMSB10, PTPN1, PRDX5, TRAF2, ALDH1A1, DNAJA2, HEXIM1, TDRKH, HCLS1, DBI, TPP1, LBR
Column: v1.xml-Table_2-Gene_name_1

Genes (5): ADAMTS15, KITLG, NCAM2, AGER, NCAN
Column: v1.xml-Table_3-Gene_name

Paper: PMC13534439
